Paper: PMC9287541
Gene lists read by software from the paper's tables and supplementary files (Rummagene). Names were converted to human gene symbols, whatever the organism studied; row order is not kept.

Column: 41598_2022_16360_MOESM1_ESM.docx-1-Nearest_gene
Caption: were regional population outliers based on genomic principal components analysis within regions, there were 7**1**  Supplementary Information
Genes (13): CD40, CFB, EHMT2, HLA-C, HLA-DOA, HLA-DPA1, HLA-DPB1, HLA-DQB1, HLA-DQB2, INTS10, NOTCH4, TCF19, UBE2L3

Column: 41598_2022_16360_MOESM1_ESM.docx-7-Nearest_Gene; 41598_2022_16360_MOESM1_ESM.docx-8-Nearest_Gene; 41598_2022_Article_16360.nxml--Nearest_Gene
Caption: were regional population outliers based on genomic principal components analysis within regions, there were 7**1**  Supplementary Information
Genes (12): CD40, CFB, EHMT2, HLA-C, HLA-DOA, HLA-DPA1, HLA-DPB1, HLA-DQB2, INTS10, NOTCH4, TCF19, UBE2L3
